Paper: PMC11849219 (part 4 of 4)
Source: Rummagene, which extracts columns of genes from supplementary tables. Genes are given as human symbols even where the study used another organism, and not in the table's order.

Column: 13046_2025_3323_MOESM1_ESM.pdf-499-Unnamed_0
Genes (12): CCAR1, CCN4, DEPDC1B, DNAJB14, ECPAS, HERC2, MOB1A, MOSPD1, NEU3, NHSL1, NIN, ZNF653

Column: 13046_2025_3323_MOESM1_ESM.pdf-500-Unnamed_0
Genes (12): CCDC178, CHRNA5, EDC3, GABRA3, IGSF1, INSIG1, LGMN, LOXL3, PSPC1, SNRNP40, SNX30, ZNF503

Column: 13046_2025_3323_MOESM1_ESM.pdf-501-Unnamed_0
Genes (12): BBIP1, EMC4, KATNA1, NDUFA1, NME2, PRMT2, SLC4A11, SS18, TNRC6C, UBE2O, ZNF182, ZSWIM4

Column: 13046_2025_3323_MOESM1_ESM.pdf-502-Unnamed_0
Genes (11): ABCF2, AKAP11, DHX34, GTSF1, MRPS31, NME6, PCMTD2, PSMB1, USB1, USH1G, ZNF774

Column: 13046_2025_3323_MOESM1_ESM.pdf-503-Unnamed_0
Genes (12): ADCY6, BRD3, COQ6, DDX39B, LIN7C, MOSPD2, NDRG3, PLCB1, RPN1, SCAF11, SLC47A1, VIPAS39

Column: 13046_2025_3323_MOESM1_ESM.pdf-504-Unnamed_0
Genes (11): ACP6, CEBPD, CEBPZ, CLTB, DOK4, DTNB, GFM2, NEK4, NFYB, PPIA, SPTBN2

Column: 13046_2025_3323_MOESM1_ESM.pdf-505-Unnamed_0
Genes (12): ARNT2, BZW1, CCT2, CLIC1, KDM3B, MCTP2, PIGZ, PRELID2, RHOBTB2, RTL6, WDR12, WDR7

Column: 13046_2025_3323_MOESM1_ESM.pdf-506-Unnamed_0
Genes (12): ABHD6, DTNA, GNS, HERC1, MCPH1, MUL1, NPHP4, PSMA5, RGS17, SELENOS, SPACDR, TUBB2B

Column: 13046_2025_3323_MOESM1_ESM.pdf-507-Unnamed_0
Genes (11): AKAP6, B3GNT3, CYTH1, DDX46, EIF3CL, GIPC3, MAD1L1, PDRG1, QTRT1, RAB3D, SLC52A2

Column: 13046_2025_3323_MOESM1_ESM.pdf-508-Unnamed_0
Genes (11): CCDC190, EIF2AK3, FAHD2B, MED8, OSBPL10, PRDM16, PSENEN, SENP5, WDR24, ZNF14, ZSCAN21

Column: 13046_2025_3323_MOESM1_ESM.pdf-509-Unnamed_0
Genes (12): ARAP1, DAGLA, DAZAP2, GK5, KLC2, MAT2B, MRFAP1, POFUT2, SMIM12, SRP19, SRR, TMEM123

Column: 13046_2025_3323_MOESM1_ESM.pdf-510-Unnamed_0
Genes (12): ATP7B, BCKDK, FBXO33, INTS7, MINDY3, MTMR3, PAK3, RCC1L, TPRA1, TRIR, ZBED4, ZNF485

Column: 13046_2025_3323_MOESM1_ESM.pdf-511-Unnamed_0
Genes (12): CENPP, COX10, DENND3, ERO1A, EVA1B, FAAH2, GFI1, LUM, MTHFD2L, OSCP1, POLR2H, URGCP

Column: 13046_2025_3323_MOESM1_ESM.pdf-512-Unnamed_0
Genes (12): C1QTNF1, CFDP1, ENTR1, EPB41L5, FRAS1, HTATIP2, RNF187, SLC2A13, TSSC4, TTC8, TTC9C, ZC3H12A

Column: 13046_2025_3323_MOESM1_ESM.pdf-513-Unnamed_0
Genes (12): ACTR3, BAIAP2L2, CENPS, MYO19, PCNP, PDSS1, SIX5, SP8, THBD, TMC4, TRAPPC3, TTLL3

Column: 13046_2025_3323_MOESM1_ESM.pdf-514-Unnamed_0
Genes (12): GCSH, HSPA2, KRT31, MAP3K13, MIPEP, MYO1C, NPW, SERPINA1, SLAIN1, STAMBP, ZDHHC2, ZNF780A

Column: 13046_2025_3323_MOESM1_ESM.pdf-515-Unnamed_0
Genes (12): CXXC4, DHX58, EBP, FGF19, H2AJ, OCA2, PPP6R2, SPART, WHRN, WRAP73, XPO4, ZNF18

Column: 13046_2025_3323_MOESM1_ESM.pdf-516-Unnamed_0
Genes (11): BMP2K, CHN2, CLN5, DMAC2L, DOP1B, FREY1, LTO1, ORC3, PAIP2, SIDT2, TSPAN10

Column: 13046_2025_3323_MOESM1_ESM.pdf-517-Unnamed_0
Genes (12): CHST10, DOCK6, ECHS1, H1-3, LEMD2, MOCS3, PLAUR, RHOT1, SLC25A24, ZNF383, ZNF543, ZNF581

Column: 13046_2025_3323_MOESM1_ESM.pdf-518-Unnamed_0
Genes (12): BHLHA15, C9orf85, IQCH, NTF4, PAM, POGLUT3, PRR12, PTPRK, SNRPN, ST7L, UBA52, UCN2

Column: 13046_2025_3323_MOESM1_ESM.pdf-519-Unnamed_0
Genes (11): ASAH1, C8orf58, DYNLL1, EBI3, GDA, HHEX, IGF1R, LRRC2, SYT17, TMEM52, ZNF57

Column: 13046_2025_3323_MOESM1_ESM.pdf-520-Unnamed_0
Genes (12): CSNK2B, GCN1, IFT70A, MAK16, MAP2K4, NFX1, NR2F6, OIP5, RPS27L, SMC4, TMEM259, ZER1

Column: 13046_2025_3323_MOESM1_ESM.pdf-521-Unnamed_0
Genes (12): ACYP1, ASAH2B, CACUL1, DGKH, GHDC, HSBP1L1, KDELR3, SELE, SLC61A1, ZC3H8, ZNF174, ZNF614

Column: 13046_2025_3323_MOESM1_ESM.pdf-522-Unnamed_0
Genes (11): BOP1, DCUN1D3, ITGB3, LPCAT3, MAMLD1, METTL4, PCYT1A, TMEM87B, TWF2, UMPS, ZNF235

Column: 13046_2025_3323_MOESM1_ESM.pdf-523-Unnamed_0
Genes (12): ALG12, ATP5MG, B4GALT3, DYNLL2, FADD, NCKAP5, RALGDS, SLC16A8, SRP9, TGM1, TYK2, VSIG10

Column: 13046_2025_3323_MOESM1_ESM.pdf-524-Unnamed_0
Genes (11): AP2A1, DARS2, DNAJC30, GAL3ST2, GIT2, MOSPD3, PPP3R1, RAC3, RPS28, STK38L, TLCD2

Column: 13046_2025_3323_MOESM1_ESM.pdf-525-Unnamed_0
Genes (11): CLDND2, FAM120B, GALNS, GFAP, ITGAE, LARGE2, METTL8, PRCC, SH3GLB2, SYTL4, ZNF528

Column: 13046_2025_3323_MOESM1_ESM.pdf-526-Unnamed_0
Genes (12): BIK, CAMK2G, ELOVL2, INHBA, IRAK3, NANOS1, NFE2L3, NRF1, QTMAN, RAPGEF3, SYNE3, TOB2

Column: 13046_2025_3323_MOESM1_ESM.pdf-527-Unnamed_0
Genes (12): ANO9, ATP6V1G1, B3GALT5, C14orf132, DNAAF2, KLK10, LHX1, PEX2, PIGV, SDHC, UBL3, ZNF558

Column: 13046_2025_3323_MOESM1_ESM.pdf-528-MACROD
Genes (11): CUL2, KSR1, LONP2, MAP2K6, OLR1, PIK3IP1, TMEM59L, UBE4B, UQCRB, ZDHHC7, ZWILCH

Column: 13046_2025_3323_MOESM1_ESM.pdf-529-Unnamed_0
Genes (12): CHM, FASTKD5, NDUFA3, NOB1, NOL10, NUDT6, PACC1, POC5, SERTAD3, SNAPIN, TCEA2, TRIM39

Column: 13046_2025_3323_MOESM1_ESM.pdf-530-Unnamed_0
Genes (12): AEN, ALKBH1, BDKRB2, DGKA, IKBIP, INTS13, LRRC41, NUDCD2, OGFOD3, PSMD11, RTL8B, TIA1

Column: 13046_2025_3323_MOESM1_ESM.pdf-531-Unnamed_0
Genes (11): ABCC3, ARHGEF3, ARPC5L, CP, DIRAS3, KCTD15, LYNX1, MCEE, RECQL5, RPF1, STXBP4

Column: 13046_2025_3323_MOESM1_ESM.pdf-532-Unnamed_0
Genes (12): C5orf63, CCSAP, CRTAP, GOLGA7B, GON7, LYRM4, MKRN1, OXA1L, PSMD13, TRAPPC12, TRMU, TTC9

Column: 13046_2025_3323_MOESM1_ESM.pdf-533-Unnamed_0
Genes (11): CYB5A, FIP1L1, GTF2H2C, ITGB1BP1, MAGOHB, POLG2, PTPRU, TFCP2L1, TMEM140, ZNF346, ZXDA

Column: 13046_2025_3323_MOESM1_ESM.pdf-534-Unnamed_0
Genes (12): ACOX3, ALG11, CGNL1, LARP7, NT5DC3, RSKR, SDHB, STIL, TMT1A, UBE3D, ZNF335, ZNF608

Column: 13046_2025_3323_MOESM1_ESM.pdf-535-Unnamed_0
Genes (11): DDX27, DGKQ, DHRS7B, DNAAF9, MAPRE3, MYT1, NUDT14, SLC25A33, SSR2, URB2, VWDE

Column: 13046_2025_3323_MOESM1_ESM.pdf-536-FAM160A
Genes (11): C17orf58, CCDC85C, DNAJC3, KCTD21, LRRC56, NSDHL, PREX2, RSU1, SRFBP1, TIPRL, TMPRSS4

Column: 13046_2025_3323_MOESM1_ESM.pdf-537-Unnamed_0
Genes (12): BCORL1, CASP7, NPHS1, OCA2, PLAGL2, QRSL1, RAP2C, SSU72, TCIRG1, VGLL4, ZNF181, ZNF33A

Column: 13046_2025_3323_MOESM1_ESM.pdf-538-Unnamed_0
Genes (10): ALDH3A1, DDX49, FIZ1, NDOR1, NTAN1, PPP1R2, RAB18, RHBDD1, TLL2, VDR

Column: 13046_2025_3323_MOESM1_ESM.pdf-539-Unnamed_0
Genes (11): ATG4A, CCNH, DIP2A, HAGH, LAPTM4A, MGMT, NUDT19, RETSAT, ST7, STX18, TSPAN12

Column: 13046_2025_3323_MOESM1_ESM.pdf-540-Unnamed_0
Genes (12): EPB41L4A, FAT2, FBXO7, LDLR, PLPPR2, R3HDM2, RAB17, ROMO1, SERPINB3, SUCLA2, TBX3, USP11

Column: 13046_2025_3323_MOESM1_ESM.pdf-541-Unnamed_0
Genes (12): CCDC24, FBXW7, HMG20A, LHX6, MAN2B2, METRNL, ORC4, SAMD11, SIRT5, TBCC, ZNF658, ZNF708

Column: 13046_2025_3323_MOESM1_ESM.pdf-542-Unnamed_0
Genes (11): BCAN, CGAS, DCLK1, FAM222B, MED11, MICAL3, NUTF2, RAB24, SDC1, SNX10, ZSCAN20

Column: 13046_2025_3323_MOESM1_ESM.pdf-543-Unnamed_0
Genes (12): CX3CL1, DLX4, EVL, HCAR2, KIN, MRPL15, PGCKA1, PGM2, PTPRG, SHPK, SMARCA5, TSNAX

Column: 13046_2025_3323_MOESM1_ESM.pdf-544-Unnamed_0
Genes (12): CHID1, DGAT1, EIF1AD, GART, IL3RA, MAP3K7, NDUFA11, NSD2, NUP210, SHROOM1, SNX13, SWAP70

Column: 13046_2025_3323_MOESM1_ESM.pdf-545-Unnamed_0
Genes (11): DNAAF1, GABRB2, GLOD4, GUCY1A1, HERPUD2, HRG, MCM9, PSMC5, TBC1D12, WARS2, ZNF3

Column: 13046_2025_3323_MOESM1_ESM.pdf-546-Unnamed_0
Genes (12): CGRRF1, HIKESHI, KLHL12, RNF141, RPL3, RTN2, SLC10A7, SPAG4, SRP72, TGIF2, TRPV6, ZDHHC20

Column: 13046_2025_3323_MOESM1_ESM.pdf-547-Unnamed_0
Genes (11): ASPSCR1, FEZ1, GDI1, HNRNPDL, POP4, PRRC2A, PYROXD2, S100A6, TXN2, WDR20, ZNF143

Column: 13046_2025_3323_MOESM1_ESM.pdf-548-Unnamed_0
Genes (12): ABCC1, B4GALT4, COX8A, DNAI4, FLI1, MRPL12, PDCL, PHRF1, PPA1, RPIA, SMARCE1, STAM2

Column: 13046_2025_3323_MOESM1_ESM.pdf-549-Unnamed_0
Genes (12): ATF6B, FCMR, FGFBP1, GPR180, MINPP1, NOSTRIN, RRAGA, SH3TC2, SLC13A5, TMEM11, TTF1, ZNF460

Column: 13046_2025_3323_MOESM1_ESM.pdf-550-Unnamed_0
Genes (12): CAMK2N1, FUOM, GRAMD4, MIS12, PMF1, RMDN1, RNASET2, RNF39, TFDP1, USP20, WDR74, ZFP90

Column: 13046_2025_3323_MOESM1_ESM.pdf-551-Unnamed_0
Genes (12): C5orf22, DDX23, DDX5, EML4, GTF2F1, HDLBP, LZTR1, ORC5, PTPRE, RUBCNL, TCTN1, TMEM245

Column: 13046_2025_3323_MOESM1_ESM.pdf-552-Unnamed_0
Genes (11): DPH5, G2E3, LSR, MTF2, NISCH, PNPLA4, PSIP1, SEC22A, SLC9A8, STX1B, ZC4H2

Column: 13046_2025_3323_MOESM1_ESM.pdf-553-Unnamed_0
Genes (12): APOLD1, ATM, DLX6, HP1BP3, MXD3, NONO, PRMT2IP, SSBP4, TBC1D19, UBA3, ZMYM3, ZNF629

Column: 13046_2025_3323_MOESM1_ESM.pdf-554-Unnamed_0
Genes (12): DPPA2, EXOC8, HERC4, KRIT1, NOP10, NPR3, PFKP, PTPN3, RRP7A, SNCAIP, USP37, ZNF155

Column: 13046_2025_3323_MOESM1_ESM.pdf-555-Unnamed_0
Genes (12): EIF3H, GRWD1, IFNGR2, MESP2, MTIF2, MUC20, NELFE, RFXAP, RP2, SMC2, TUBGCP6, ZFP62

Column: 13046_2025_3323_MOESM1_ESM.pdf-556-Unnamed_0
Genes (12): DNAL4, GRIK1, LANCL1, ROM1, SCAF1, SLC8B1, SUPT3H, TIMCC, TMEM223, UTP3, WASHC2C, XYLB

Column: 13046_2025_3323_MOESM1_ESM.pdf-557-Unnamed_0
Genes (12): CALCRL, CDHR3, COA5, FAM131A, FZD6, MRPS11, MRS2, NPTN, PAF1, PHF20, YIF1B, ZNF467

Column: 13046_2025_3323_MOESM1_ESM.pdf-558-Unnamed_0
Genes (12): AKR7A3, ASPHD1, FEZ2, IQCC, LRRC59, MAN1A2, NLRP10, NSFL1C, PMEL, SPATC1L, TATDN2, TENM1

Column: 13046_2025_3323_MOESM1_ESM.pdf-559-Unnamed_0
Genes (11): ALOX5AP, ATP2C1, BLOC1S2, FYCO1, IFNLR1, ITPRID2, NUTM1, SNX15, THAP3, TTC7A, XRCC4

Column: 13046_2025_3323_MOESM1_ESM.pdf-560-Unnamed_0
Genes (12): BOLA3, CHST11, DCAF4, DPAGT1, EXOSC6, FAM43A, GADD45G, MBTPS1, PRSS36, RTP4, TRIM62, XRCC3

Column: 13046_2025_3323_MOESM1_ESM.pdf-561-Unnamed_0
Genes (10): ALKBH4, COA8, DVL3, FAM178B, KLF11, PDIK1L, PRSS16, TRMT1, TTC14, ZNF554

Column: 13046_2025_3323_MOESM1_ESM.pdf-562-Unnamed_0
Genes (12): ADAM12, ADCY6, CAMTA1, OSBPL1A, OVGP1, PAQR5, REXO4, SLC39A8, TCF3, TSC2, ZNF385C, ZNF461

Column: 13046_2025_3323_MOESM1_ESM.pdf-563-Unnamed_0
Genes (12): ACOT2, AGL, ARK2N, CDK2AP2, CUL5, DPF1, DQX1, EHHADH, GORASP2, PHACTR4, POLR3F, SGO1

Column: 13046_2025_3323_MOESM1_ESM.pdf-564-Unnamed_0
Genes (12): ADAT1, ARHGAP5, ATAT1, ATG16L2, CREB3L4, DYSF, IRX4, KCNMB4, MITF, POLI, SPTLC2, TMTC2

Column: 13046_2025_3323_MOESM1_ESM.pdf-565-Unnamed_0
Genes (12): ALG1L2, CDYL2, CHMP1B, CMBL, FAM13A, FECH, FLYWCH2, GKAP1, HNRNPR, KLC3, SCNM1, SMIM3

Column: 13046_2025_3323_MOESM1_ESM.pdf-566-Unnamed_0
Genes (11): ARFRP1, C1QTNF3, CFAP43, CRACD, EFNB1, HBA2, IFFO2, NEK3, NXPE3, PRPF6, TSPAN6

Column: 13046_2025_3323_MOESM1_ESM.pdf-567-Unnamed_0
Genes (12): C14orf93, C18orf21, CLEC2D, CNTNAP2, CYP3A5, FOXD2, LRP5, NSUN7, NUP35, PEF1, SNRNP70, TMEM17

Column: 13046_2025_3323_MOESM1_ESM.pdf-568-Unnamed_0
Genes (12): ABCD3, DHRS3, FAM110B, FAM199X, LLGL2, NSUN5, OSGEP, PALMD, REEP5, SRGAP2C, TKT, VPS37C

Column: 13046_2025_3323_MOESM1_ESM.pdf-569-Unnamed_0
Genes (12): ADK, ANO6, CALHM2, EFTUD2, EPS8L2, FBXO46, GLUL, MMP24, NPAT, PLEKHH2, SLC36A1, TADA1

Column: 13046_2025_3323_MOESM1_ESM.pdf-570-Unnamed_0
Genes (12): AKAP8, C1orf74, CABYR, CCDC167, EIF2S3B, GRIP1, MFN1, MRPL33, POLA1, SF3A1, ST3GAL4, ZPR1

Column: 13046_2025_3323_MOESM1_ESM.pdf-571-Unnamed_0
Genes (12): ADO, CTSO, DAGLB, ELAVL2, ELFN1, HDGFL2, PRC1, RAB2A, SLC44A3, SUMF2, TTC13, TTC34

Column: 13046_2025_3323_MOESM1_ESM.pdf-572-Unnamed_0
Genes (12): ARL8B, C6orf47, CDCA5, INHA, PCDHAC2, PLD3, RPL28, SLC60A1, TMEM79, TSLIG3C, ZNF275, ZNF773

Column: 13046_2025_3323_MOESM1_ESM.pdf-573-Unnamed_0
Genes (12): ATMIN, BRK1, HPN, MCRIP1, MOCOS, OAS1, PELP1, PGAP2, SLC2A4, TBXT, TMEM192, ZNF696

Column: 13046_2025_3323_MOESM1_ESM.pdf-574-Unnamed_0
Genes (11): ADCY2, AP3B1, ATP8B3, CKS1B, FBRSL1, PDZD2, PTER, SCARF2, SLC23A3, SPDYA, WDTC1

Column: 13046_2025_3323_MOESM1_ESM.pdf-575-Unnamed_0
Genes (12): ANKFY1, BAD, BAG6, GSTO2, IFIH1, NUP205, S100A1, SHISA4, SLC9A2, STK17A, TRAPPC13, TRIM6

Column: 13046_2025_3323_MOESM1_ESM.pdf-576-Unnamed_0
Genes (12): ADGRE5, CORO6, ENTPD1, EPN1, ILF3, LRRC47, MAP4, NEMF, OAS3, PALM2AKAP2, PEMT, SF3B3

Column: 13046_2025_3323_MOESM1_ESM.pdf-577-Unnamed_0
Genes (12): CDK6, CYFIP1, FOXN3, MEX3B, NPIPB12, PYGB, RPRML, RSL1D1, SNRNP48, TMX3, TRAIP, TUBGCP4

Column: 13046_2025_3323_MOESM1_ESM.pdf-578-Unnamed_0
Genes (10): CARD9, CORO2A, CSTF1, KTN1, MAPK8, OCEL1, SCN1B, TRIM59, USP51, ZNF575

Column: 13046_2025_3323_MOESM1_ESM.pdf-579-Unnamed_0
Genes (12): ACSS2, ASNSD1, CAT, INTS15, KRTAP3-1, PDZD8, PPP3CB, RPS6KA2, SLC47A2, TRUB1, WASHC5, ZNF354A

Column: 13046_2025_3323_MOESM1_ESM.pdf-580-Unnamed_0
Genes (12): ACOT8, ADCY3, BRIP1, CAMK1G, FRAT2, GOT2, GRHPR, KCNC3, KIAA1671, PABPN1, PTPRS, UBA2

Column: 13046_2025_3323_MOESM1_ESM.pdf-581-Unnamed_0
Genes (12): ADAM19, CMSS1, DUOX2, EPB41L2, ETNK1, GTF3C4, HGS, KLHL11, MBD4, PLD1, TBX6, TM9SF3

Column: 13046_2025_3323_MOESM1_ESM.pdf-582-Unnamed_0
Genes (11): ABCC4, ATG2A, EPHB6, FXR2, NOP9, NPC1L1, PAOX, STAU2, SURF4, TMSB10, ZNF484

Column: 13046_2025_3323_MOESM1_ESM.pdf-583-Unnamed_0
Genes (12): CRACR2B, HOXC4, KCNAB1, LUZP1, METTL22, NAA35, NCAPG, PLEKHA1, PRKD2, REEP4, RWDD2A, TSEN2

Column: 13046_2025_3323_MOESM1_ESM.pdf-584-Unnamed_0
Genes (12): AP1M2, CCDC137, DLAT, FAM161B, FKBP5, GRIN3B, KAT8, NAA10, NME7, RDX, SLC71A2, STAU1

Column: 13046_2025_3323_MOESM1_ESM.pdf-585-Unnamed_0
Genes (12): AASDH, CDX2, CREBZF, DNAJC11, GTF2A2, MAP3K5, NEUROD4, NUP153, PEX11G, SC5D, SYNGR1, TMOD3

Column: 13046_2025_3323_MOESM1_ESM.pdf-586-Unnamed_0
Genes (11): ABCC6, ELOVL1, EMB, HYAL1, SLC60A2, TEX2, TMBIM6, TRAPPC2, WDR27, WDR77, ZNF680

Column: 13046_2025_3323_MOESM1_ESM.pdf-587-Unnamed_0
Genes (12): ANLN, EMD, ERMARD, HECTD3, HSD11B1L, KDM2B, KIFAP3, MBTPS2, RPE65, SAR1A, SDCBP2, ZNF391

Column: 13046_2025_3323_MOESM1_ESM.pdf-588-Unnamed_0
Genes (12): ACSL1, ATXN7L1, CEP83, GBP6, GLB1L, GMCL1, MYO5B, TMEM101, TMEM128, TSLIG3B, TTLL11, WDR54

Column: 13046_2025_3323_MOESM1_ESM.pdf-589-Unnamed_0
Genes (12): CHRNG, DCAF12L2, GDPD5, HCAR3, HECTD2, IL9R, INPP4A, KANSL1L, NARF, NOL12, TCTN2, ZNF691

Column: 13046_2025_3323_MOESM1_ESM.pdf-590-Unnamed_0
Genes (10): AANAT, CAPN10, FAM89A, LRRC1, MED28, MINK1, MTBP, SMYD2, VPS37D, ZNF627

Column: 13046_2025_3323_MOESM1_ESM.pdf-591-Unnamed_0
Genes (12): CDIN1, DSTN, ETS2, FBXO6, MMP19, MUC2, MYO9B, PABPC4L, POMK, PTGR1, RAB21, SERPINB7

Column: 13046_2025_3323_MOESM1_ESM.pdf-592-Unnamed_0
Genes (12): DNASE2, DUSP7, EIF3K, ENOPH1, MRPS28, PKDREJ, RARA, RNF139, TBC1D17, UBAP1L, ZNRF2, ZSCAN31

Column: 13046_2025_3323_MOESM1_ESM.pdf-593-Unnamed_0
Genes (12): ATF7IP, BCL9, E2F3, OST4, PRDM8, RAB5B, RAP1GAP, RPS20, TMEM231, ZNF687, ZNF765, ZSCAN5A

Column: 13046_2025_3323_MOESM1_ESM.pdf-594-ARHGEF1
Genes (10): AKR1B1, CFAP97, GOLM2, IWS1, LACTB2, MAP9, MPC1, RWDD1, TOX, ZNF552

Column: 13046_2025_3323_MOESM1_ESM.pdf-595-Unnamed_0
Genes (12): CITED2, DGUOK, HASPIN, NIPSNAP3B, PGM1, POLL, RALBP1, S100A16, SSR1, TMTC4, TOMM20, TTC28

Column: 13046_2025_3323_MOESM1_ESM.pdf-596-Unnamed_0
Genes (12): COL11A2, DAB2, GDE1, INIP, LHPP, MYL12A, PLA2G4F, SELPLG, SLC25A5, SPEF2, XPO5, ZNF441

Column: 13046_2025_3323_MOESM1_ESM.pdf-597-Unnamed_0
Genes (10): DDX55, FAAH, NEK2, PANK4, PPP2R3C, PRR15L, RBP3, SCD5, SRI, YEATS4

Column: 13046_2025_3323_MOESM1_ESM.pdf-598-Unnamed_0
Genes (12): ACSS1, ADGRG5, AMACR, ATP7A, CPTP, IDH3A, NCKAP1, RAD9A, STXBP3, TRAF4, UPF3A, ZC3H7B

Column: 13046_2025_3323_MOESM1_ESM.pdf-599-Unnamed_0
Genes (12): ARPC1A, BRMS1, CHCHD5, GYS1, IER3IP1, INTU, PLCB2, PRIMPOL, RBM27, STK11, TGFB3, ZNF684

Column: 13046_2025_3323_MOESM1_ESM.pdf-600-Unnamed_0
Genes (12): ARPP21, BLVRB, CASKIN2, CCNQ, DENND11, DLEU7, FCGBP, GDPD1, GPSM2, NDUFB8, PUS7L, SCML2

Column: 13046_2025_3323_MOESM1_ESM.pdf-601-Unnamed_0
Genes (12): CLASRP, CLDN7, CPSF2, GIPR, KLHL36, LPAR1, LRFN1, PRIM2, RPL7L1, SDCCAG8, SLC7A6, ZNG1F

Column: 13046_2025_3323_MOESM1_ESM.pdf-602-Unnamed_0
Genes (11): F12, GLCCI1, HDAC10, IGHMBP2, LRATD1, NT5M, RPS15, SSX2IP, TIMM10B, TMEM88, ULBP3

Column: 13046_2025_3323_MOESM1_ESM.pdf-603-Unnamed_0
Genes (12): BET1L, CELF5, EDF1, GRID2IP, IFT74, MEFV, MORN1, MYH3, RFLNB, SMIM19, UBQLN1, ZNF628

Column: 13046_2025_3323_MOESM1_ESM.pdf-604-Unnamed_0
Genes (10): ARL2BP, GPR135, GTPBP8, NUBP1, RFX2, RP1L1, RSPRY1, TM2D1, YAE1, YTHDF2

Column: 13046_2025_3323_MOESM1_ESM.pdf-605-Unnamed_0
Genes (12): DNAJC19, FHIP2B, GAS7, LTBP2, PTPMT1, RNF216, SMIM8, TBL2, TMEM230, TMPRSS5, ZBED8, ZNF526

Column: 13046_2025_3323_MOESM1_ESM.pdf-606-Unnamed_0
Genes (10): CARNMT1, CASD1, CRMP1, FZD10, GPC6, MGRN1, SGCG, SLC25A6, VMA12, VPS4B

Column: 13046_2025_3323_MOESM1_ESM.pdf-607-Unnamed_0
Genes (11): CHMP4B, FOXJ2, FZD9, NIPAL1, NLGN1, OTUB1, PCSK1, PSMB4, SHTN1, SLIT2, ZNF805

Column: 13046_2025_3323_MOESM1_ESM.pdf-608-Unnamed_0
Genes (12): ANKHD1, AP5B1, CASP8AP2, CCDC18, CLDN16, IQSEC1, PIK3C3, PLCH1, SEMA7A, SH2D4A, TLCD4, VRK3

Column: 13046_2025_3323_MOESM1_ESM.pdf-609-Unnamed_0
Genes (12): FBXO34, HBS1L, LBHD1, M6PR, NAP1L2, PPIL1, SMTN, SPACA6, SRCIN1, SYNPO2L, TBCE, VPS26A

Column: 13046_2025_3323_MOESM1_ESM.pdf-610-Unnamed_0
Genes (12): CAPN1, CCDC197, COX7B2, NEK5, NPY4R2, RAE1, RTN4IP1, SLC3A2, TRIM56, WDR44, ZFP69B, ZNF251

Column: 13046_2025_3323_MOESM1_ESM.pdf-611-Unnamed_0
Genes (12): C9orf72, CAP1, FAHD1, KANSL2, MMADHC, MTMR14, RALYL, REXO1, RFT1, SAMD12, SMCHD1, THUMPD3

Column: 13046_2025_3323_MOESM1_ESM.pdf-612-Unnamed_0
Genes (12): ARFIP2, ARL4D, FNBP4, GALT, IARS2, LEO1, LIN54, MORF4L1, PHAX, RRM2B, SRXN1, TAF1C

Column: 13046_2025_3323_MOESM1_ESM.pdf-613-Unnamed_0
Genes (12): AKTIP, CCDC90B, CYB561, EXOC1, FARS2, IL15RA, MSRB2, PCYOX1L, PMPCB, SLC25A35, TSN, ZNF280B

Column: 13046_2025_3323_MOESM1_ESM.pdf-614-Unnamed_0
Genes (10): ARHGAP1, CMTR1, GBGT1, HPF1, RASSF8, SOWAHD, TMEM117, TMEM8B, TPPP, TXLNA

Column: 13046_2025_3323_MOESM1_ESM.pdf-615-Unnamed_0
Genes (12): ANKRD63, ARSB, EIF3G, ETHE1, KTI12, MORC4, PRDM2, RPGR, RPP21, TNFSF8, USP36, VKORC1

Column: 13046_2025_3323_MOESM1_ESM.pdf-616-Unnamed_0
Genes (12): ABCA13, ALK, APH1A, CXorf38, FKBP1C, LYLDT1, MANEA, NT5DC1, PIGC, PPP1R7, TMEM242, YME1L1

Column: 13046_2025_3323_MOESM1_ESM.pdf-617-Unnamed_0
Genes (12): CCNG1, CSDE1, ENG, ESR1, FKTN, GSS, H4C5, MGAT4A, RIPK2, SLC16A6, TBC1D2B, ZBTB3

Column: 13046_2025_3323_MOESM1_ESM.pdf-618-ANKRD36
Genes (10): AADAT, ASTN1, ATP8A1, CCDC171, EIF3E, PIANP, SH2B1, STOML1, TFIP11, ZDHHC4

Column: 13046_2025_3323_MOESM1_ESM.pdf-619-Unnamed_0
Genes (12): ANKK1, CEP128, CFAP298, DNAAF10, LRRC14, NLRC4, NOXA1, OGFRL1, PSMD7, RABL2B, RBM45, VPS51

Column: 13046_2025_3323_MOESM1_ESM.pdf-620-Unnamed_0
Genes (11): ANXA11, ATXN7L3, BPNT1, C11orf91, CIZ1, CNKSR2, DARS1, PIN4, RPS29, SEC23IP, UVSSA

Column: 13046_2025_3323_MOESM1_ESM.pdf-621-Unnamed_0
Genes (12): BICRA, C6, CARM1, CCDC6, CNTNAP3, CSMD3, LENG9, S100A4, STX10, TEAD4, TUBD1, ZBTB37

Column: 13046_2025_3323_MOESM1_ESM.pdf-622-Unnamed_0
Genes (12): CDH8, CSPP1, DVL1, EFEMP2, ENAH, MAPK11, MRPL47, NELFA, SAGE1, SYTL5, XKR6, ZNF837

Column: 13046_2025_3323_MOESM1_ESM.pdf-623-Unnamed_0
Genes (12): ASB9, C2CD2L, CCPG1, CLCC1, ELF3, FKBP8, HS6ST2, MISO1, NKAPD1, NRDC, SAMHD1, TUSC3

Column: 13046_2025_3323_MOESM1_ESM.pdf-624-Unnamed_0
Genes (11): ABCG2, CDKL1, CIITA, DCUN1D4, IL12A, PRR29, PTTG1IP, RNF149, RPP14, TREM1, UBE2I

Column: 13046_2025_3323_MOESM1_ESM.pdf-625-Unnamed_0
Genes (11): CNNM1, EFNA4, EPAS1, FASTKD3, ISG20, PIK3CA, PRMT3, PRRC1, PSMC2, SEMA4D, USP42

Column: 13046_2025_3323_MOESM1_ESM.pdf-626-Unnamed_0
Genes (12): ATP6V1E2, DFFB, HEBP2, HLA-DOB, MPPE1, NCAM2, PDK4, RAB40C, RNF215, RPS10, TRIM27, ZNF880

Column: 13046_2025_3323_MOESM1_ESM.pdf-627-Unnamed_0
Genes (12): CFD, DTX4, GANC, INTS11, MBTD1, PRKAB1, PSTPIP1, RNF123, SFSWAP, ST3GAL3, VASN, ZNF83

Column: 13046_2025_3323_MOESM1_ESM.pdf-628-Unnamed_0
Genes (11): DBNDD1, DRAM2, ENY2, LRRC42, MYL9, OGG1, RBIS, RBMX, SCYL1, VAV3, ZNF639

Column: 13046_2025_3323_MOESM1_ESM.pdf-629-Unnamed_0
Genes (12): BUB3, CMTM8, FBXL22, FMNL3, MCTS1, MRPS22, NMU, PEX11B, RTCB, SMU1, TXNDC9, VAMP7

Column: 13046_2025_3323_MOESM1_ESM.pdf-630-Unnamed_0
Genes (12): CHMP2A, GOLGA8B, MMD, MRPL46, NCDN, NMNAT3, PGAP1, PHC3, PRSS53, PTPRD, SEC61A2, TAF1B

Column: 13046_2025_3323_MOESM1_ESM.pdf-631-FAM189A
Genes (11): ABHD14A, CNOT7, ISM2, NPHP3, OTUD5, PLAAT4, RIOK2, SEC16A, SGSM2, STX2, ZUP1

Column: 13046_2025_3323_MOESM1_ESM.pdf-632-Unnamed_0
Genes (12): ABCC2, ADGRV1, EPHB2, HOGA1, IBTK, MFAP2, NEU4, NIM1K, SERPING1, TASOR, TNFSF14, UBE4A

Column: 13046_2025_3323_MOESM1_ESM.pdf-633-Unnamed_0
Genes (12): ACP2, DIP2B, DLGAP4, LGALSL, MPL, RGS12, SCAMP1, SCN4A, SLC16A12, SREBF1, TOPBP1, ZNF266

Column: 13046_2025_3323_MOESM1_ESM.pdf-634-Unnamed_0
Genes (11): ASB16, CYREN, EXOSC5, IL2RG, KLRC2, MTA1, MYDGF, PABIR1, RUNDC3B, SPG11, WDR72

Column: 13046_2025_3323_MOESM1_ESM.pdf-635-Unnamed_0
Genes (12): ATP6V0A4, CYP27B1, DNAJC14, KIAA0319, KIF24, KLHDC2, PLCG2, RPS15A, SLC12A2, TC2N, TIMP3, TMED1

Column: 13046_2025_3323_MOESM1_ESM.pdf-636-Unnamed_0
Genes (12): BBS10, BCL3, CALML4, DUSP4, FBXO41, FXN, GCA, HLA-E, PHIP, PIERCE1, PRR16, SUMO4

Column: 13046_2025_3323_MOESM1_ESM.pdf-637-Unnamed_0
Genes (12): AQR, EFCAB11, MT1X, PEX5L, QRFPR, RASGRF2, RMDN3, SLC16A4, STIM1, TNIP2, VIRMA, YJU2B

Column: 13046_2025_3323_MOESM1_ESM.pdf-638-Unnamed_0
Genes (12): APOL6, AREL1, CXCL11, HSPA4L, LTC4S, MIB1, NAA20, PREP, RLIM, SLC16A11, TMEM139, TP53

Column: 13046_2025_3323_MOESM1_ESM.pdf-639-Unnamed_0
Genes (12): EFCAB14, FRG1, MRPL49, PIM2, PSMD8, RPL14, SIGIRR, SLC67A2, SNCB, SRPRB, YES1, ZNF672

Column: 13046_2025_3323_MOESM1_ESM.pdf-640-Unnamed_0
Genes (12): AGGF1, CHST15, FAF1, GLDC, GLRX3, MOB3C, MTRR, NSF, SRSF11, TRIM15, UST, UTRN

Column: 13046_2025_3323_MOESM1_ESM.pdf-641-Unnamed_0
Genes (11): DCAF5, DUSP28, ENOSF1, HOXB6, MAMSTR, NOTCH4, RAB5C, RPA4, SH2D3C, TMED2, ZNF329

Column: 13046_2025_3323_MOESM1_ESM.pdf-642-Unnamed_0
Genes (11): ABCD1, ALPK1, ARPC2, CEP85L, DMWD, FKBP14, GALNT3, MSTO1, MVB12A, POLR1D, RNF122

Column: 13046_2025_3323_MOESM1_ESM.pdf-643-AC093512
Genes (11): ADSS1, ANKRD44, ARMC5, CALR, CES4A, CHD9, DHX35, EXOC3L2, FBXL12, MST1, TPMT

Column: 13046_2025_3323_MOESM1_ESM.pdf-644-Unnamed_0
Genes (11): ATP9B, BGLAP, DCTN5, DYRK2, FN1, LGALS9C, PLS3, PPP4R1, PRRG4, RPL37A, TDP2

Column: 13046_2025_3323_MOESM1_ESM.pdf-645-Unnamed_0
Genes (11): ASIC1, CLEC17A, CYSRT1, FABP4, IFI44L, ONECUT2, PSMD9, SACK1H, SARNP, SLC68A1, TMC6

Column: 13046_2025_3323_MOESM1_ESM.pdf-646-Unnamed_0
Genes (12): BCAS2, CCNP, DCLRE1A, DZANK1, ERICH2, GPM6B, LPCAT2, MKS1, SLC25A23, SLC44A5, TMEM232, WASHC2A

Column: 13046_2025_3323_MOESM1_ESM.pdf-647-Unnamed_0
Genes (12): ARMH3, GNAS, GPKOW, MAP3K3, NDUFS7, OTUB2, PDIA5, SARAF, SDHA, VTI1A, ZHX3, ZNF516

Column: 13046_2025_3323_MOESM1_ESM.pdf-648-Unnamed_0
Genes (12): CPLANE2, DMC1, EPS15L1, GATA3, GPD1L, GTF3A, LIAS, PRMT1, RAVER2, SHH, SPMIP4, TBCK

Column: 13046_2025_3323_MOESM1_ESM.pdf-649-Unnamed_0
Genes (12): ATP5ME, BCL2L15, C19orf44, C6orf120, CFAP410, FBXO3, GK, GLTPD2, MIOX, PAX8, PRPSAP1, ZNF232

Column: 13046_2025_3323_MOESM1_ESM.pdf-650-AP003108
Genes (11): ACADSB, CARD8, DCST1, GSG1L, ISOC1, LHFPL5, NIPAL3, SLC30A4, SP5, SRA1, TGM2

Column: 13046_2025_3323_MOESM1_ESM.pdf-651-Unnamed_0
Genes (12): ANAPC4, COX7C, EPN3, ESYT2, FAABTP, MKRN2, NOP58, PPP3CA, SLC38A6, STK31, TUBAL3, ZNF513

Column: 13046_2025_3323_MOESM1_ESM.pdf-652-Unnamed_0
Genes (12): CAMLG, CTSD, CYP2J2, EFHD1, ERCC3, PMM2, SRGAP2, TP53I3, VAT1, ZNF692, ZNF713, ZSCAN26

Column: 13046_2025_3323_MOESM1_ESM.pdf-653-Unnamed_0
Genes (12): ABCA7, BAG5, C2orf68, CLHC1, DPM1, FAM20C, GLB1, IGFBP2, NBPF11, SLC26A1, TLE4, UBIAD1

Column: 13046_2025_3323_MOESM1_ESM.pdf-654-ARHGAP2
Genes (10): C11orf58, ELF4, HCN2, NCF1, PAK1, RDM1, RFTN1, RPS6KL1, SMARCC2, TAF10

Column: 13046_2025_3323_MOESM1_ESM.pdf-655-Unnamed_0
Genes (12): GPR35, NOP53, PIWIL2, PPP2R3B, PURA, RAMP1, RUMY2, SNPH, SRPX, STT3B, TARS3, TCEAL1

Column: 13046_2025_3323_MOESM1_ESM.pdf-656-Unnamed_0
Genes (11): ATPAF1, CSPG4, LRFN3, MAP2K5, ODF2, RBM12B, RBMX2, RFXANK, RP1, SLC38A7, SPATA20

Column: 13046_2025_3323_MOESM1_ESM.pdf-657-Unnamed_0
Genes (12): AMOT, C17orf107, DUS3L, GBP4, GMPPA, ISY1, NAT9, RABIF, RING1, SCPEP1, SMN2, WBP2

Column: 13046_2025_3323_MOESM1_ESM.pdf-658-Unnamed_0
Genes (12): CAPN12, CAPZB, CPM, HACD2, MRE11, NAGA, PHF1, RPL13, SPATA31H1, TTC31, TTC33, TWF1

Column: 13046_2025_3323_MOESM1_ESM.pdf-659-Unnamed_0
Genes (12): ANKRD36, ARF1, ARHGAP1, DUSP22, LRRC8A, LYPLAL1, MCIDAS, MDH1, NDUFB11, NR1I3, PTPN18, TRIM69

Column: 13046_2025_3323_MOESM1_ESM.pdf-660-Unnamed_0
Genes (10): BCL2L1, FOS, FOSB, GAPDH, JUN, JUNB, MMP28, MYC, PIM1, VEGFA
